Gene lists read by software from the paper's tables and supplementary files (Rummagene). Names were converted to human gene symbols, whatever the organism studied; row order is not kept.

Genes (25): CXCL12, LPL, S100A8, CCR5, GAPDH, GPIHBP1, CCR2, CCL7, CXCL1, CXCL5, CCR3, CCL4, CCL3, CXCR1, TIRAP, TNF, TICAM1, IL6, CXCR4, CCL2, S100A9, CXCR2, CCL5, CXCL3, CCR1
Column: fimmu-10-02177.nxml--Unnamed_0
Caption: the manufacturer's protocol. The primers were synthesized from Macrogen (Seoul, Republic of Korea; see **Table 2**)  Primers used for PCRMIP-2S100A8S100A9GAPDHTRIFTRAMTIRAPMyd88IFNβIL-1βTNFLPLGPI-HBP1ClathrinCaveolin-1IL-6CXCL1CXCL3CXCL5CXCL12CCL2CCL3CCL4CCL5CCL7CCR1CCR2CCR3CCR5CXCR1CXCR2CXCR4

Paper: PMC6759802
